Paper: PMC11038873
Source: Rummagene, which extracts columns of genes from supplementary tables. Genes are given as human symbols even where the study used another organism, and not in the table's order.

Column: 10-1055-s-0043-1777351-s23070324-2.xlsx-ST3-ST_3_Associations_of_genetic_liability_to_circulating_cytokines_with_VTE_in_main_analysis_and_sensitivity_analyses; 10-1055-s-0043-1777351-s23070324-2.xlsx-ST4-ST_4_Associations_of_genetic_liability_to_circulating_cytokines_with_DVT_in_main_analysis_and_sensitivity_analyses; 10-1055-s-0043-1777351-s23070324-2.xlsx-ST5-ST_5_Associations_of_genetic_liability_to_circulating_cytokines_with_PE_in_main_analysis_and_sensitivity_analyses; 10-1055-s-0043-1777351-s23070324-2.xlsx-ST7-ST_7_Associations_of_genetic_liability_to_VTE_with_circulating_cytokines_in_main_analysis_and_sensitivity_analyses; 10-1055-s-0043-1777351-s23070324-2.xlsx-ST8-ST_8_Associations_of_genetic_liability_to_DVT_with_circulating_cytokines_in_main_analysis_and_sensitivity_analyses; and 3 more
Genes (24): TNFSF10, CXCL9, CCL7, IL5, IL9, IL18, CCL2, KITLG, CCL5, CSF1, HGF, IL7, IL13, IL2, CCL27, CXCL8, MIF, IL4, IL16, IL10, VEGFA, IL6, IL17A, CSF3
